Paper: PMC2929241
Gene lists read by software from the paper's tables and supplementary files (Rummagene). Names were converted to human gene symbols, whatever the organism studied; row order is not kept.

Column: 1471-2105-11-418-S2.XLS-Sheet_1_-_Table_1-Short_name
Caption: eGRAB completes its task, we evaluated its retrieval on 40 genes (see Additional File **2**)  Additional file 2List of genes used in the evaluation. This file, provided in Excel format, includes a list of genes used in the evaluation of eGIFT. Provided inside are: EntrezGene ID, UniProtKB ID, short name of the gene, long name of the gene, the number of species in which this gene was found, the total numbers of a PubMed search for this gene, the Full Set (as identified by eGRAB), and the About Set  Click here for file
Genes (39): TDP1, PFKL, OCLN, BAD, APAF1, F11R, PTN, EXOSC10, PAK1, SPP1, LPAR1, BAX, DSP, NR5A2, NEDD4, HDAC2, LMO2, PLK2, PKP1, FLT3, HES1, CPS1, CLU, CLPB, COL5A1, FOXP2, LONP1, BMP2, CIB1, MSMB, ADD1, GM2A, CST3, PTK2, ITGA2B, SRR, DRD1, TERF2, FKBP1B

Column: 1471-2105-11-418-S3.XLS-Sheet_1_-_Table_1-Short_name
Caption: and their results are provided as additional material - see Additional Files 2 and **3**  Additional file 3Results for eGIFT and eGRAB evaluation. This file, provided in Excel format, includes the results of eGIFT's and eGRAB's evaluation for the 40 genes used in the experiments. Provided inside are: the short name of the gene, the recall/accuracy/precision of eGRAB, and the precision/recall of eGIFT's iTerms  Click here for file
Genes (47): CLU, TLE5, CIB1, ADD1, PLK2, CDH1, BAX, PFKL, DSP, PTK2, FOXP2, GM2A, ITGA2B, DRD1, OCLN, SRR, BAD, HDAC2, PKP1, PTN, NR5A2, EXOSC10, LMO2, MSMB, COL5A1, FLT3, LONP1, BMP2, NEDD4, CD3D, FKBP1B, BBC3, F11R, TERF2, NPM1, LCK, HES1, PAK1, SPP1, APAF1, LPAR1, CLPB, TDP1, CPS1, CST3, AMPD1, BCL2L11
